Paper: PMC7283369
Gene lists read by software from the paper's tables and supplementary files (Rummagene). Names were converted to human gene symbols, whatever the organism studied; row order is not kept.

Column: main.nxml--Gene; main.nxml--Item
Caption: treatment significantly increased hepatic mRNA expression of SDH in the piglets (P < 0.05) (**Table 4**)  Effects of administration of glutamate, glutamine and aspartate on mRNA levels related to energy metabolism in the liver of piglets on d 21 post-weaning.1ACCACOX1SDHATGL4NRF1TFAMME1PPARαPCK1SIRT1PDK4UCP2FTOCPT1
Genes (9): ME1 NRF1 PDK4 FTO PCK1 ACOX1 UCP2 SIRT1 TFAM
